Paper: PMC12224258
Gene lists read by software from the paper's tables and supplementary files (Rummagene). Names were converted to human gene symbols, whatever the organism studied; row order is not kept.

Column: WO-29-56147.nxml-Table_1-Marker
Genes (14): IL11, IL18, IL7, IL6, IL2, IL10, IL17A, IL9, IL13, IL4, TXLNA, IL3, IL5, IL15
